Source: Rummagene, which extracts columns of genes from supplementary tables. Genes are given as human symbols even where the study used another organism, and not in the table's order.

Genes (28): TIMP1, MPO, IL17F, IL7, IL22, ICOS, SERPINA3, TREM2, CD28, IL4, IL10, MMP9, SELP, ICAM1, IL5, IL2, CRP, CD40LG, CCL2, MMP3, CTLA4, IL6, SELE, PPBP, LOC102723407, IL18, PF4, MMP2
Column: sj-docx-1-wso-10.1177_17474930261461366.docx-0-Biomarker

Paper: PMC13672893
